Paper: PMC11258265
Gene lists read by software from the paper's tables and supplementary files (Rummagene). Names were converted to human gene symbols, whatever the organism studied; row order is not kept.

Column: 41419_2024_6883_MOESM3_ESM.xlsx-Sheet1-Figure_2B
Genes (12): LILRB4 EGR1 IKZF1 CDKN1A BCL2A1 PSPH PFKFB1 FLT1 IKZF3 SAGE1 GADD45A STAB1
